Paper: PMC9296070 (part 1 of 21)
Source: Rummagene, which extracts columns of genes from supplementary tables. Genes are given as human symbols even where the study used another organism, and not in the table's order.

Column: cd-21-0291_supplementary_table_3_suppst3.xlsx-BrMET008-1-Ensembl_Gene_ID; cd-21-0291_supplementary_table_3_suppst3.xlsx-BrMET008-1-Gene_Name
Caption: Click here for additional data file
Genes (68): RBP3, DYRK4, CTNNB1, MYPN, AMER3, HAVCR2, ZNF43, FAM161A, ZNF106, MFN1, SPTA1, NOS3, CNTNAP2, SAT2, SULT6B1, GABRA3, NISCH, ARIH2, PFN4, FFAR4, GFAP, N4BP2L1, LNX2, ARHGAP28, CATSPERT, PCDHGB3, CKAP5, UBTFL1, STK11, POGZ, CPSF2, MYPOP, KEAP1, COL5A1, BMP4, CPA5, OR5K4, CASP1, SULF1, CPED1, MYO15A, CALD1, GCA, PHF14, OR5M3, BMP5, ARSH, SSBP2, B3GALT1, TAF15, ANKRD30B, KYNU, MAP1S, UPB1, TRDN, UBASH3B, MYH7, ACTN3, PKP1, HERC2, OR51G1, SMPD4, ZSCAN23, KRAS, CEP290, TRAT1, OR2T1, ANKEF1

Column: cd-21-0291_supplementary_table_3_suppst3.xlsx-BrMET008-2-Ensembl_Gene_ID; cd-21-0291_supplementary_table_3_suppst3.xlsx-BrMET008-2-Gene_Name
Caption: Click here for additional data file
Genes (72): GCA, CPSF2, CEP290, CPED1, NPIPB5, ZNF74, CASP1, N4BP2L1, OSGIN2, DYRK4, KRAS, BMP4, B3GALT1, CPA5, PFN4, SAT2, CTNNB1, FFAR4, ZSCAN23, ADAMDEC1, CALD1, POGZ, COL5A1, GFAP, MYH7, KYNU, HAVCR2, EIF3L, TRAT1, BMP5, ACTN3, NOS3, CKAP5, OR5K4, ARSH, TRDN, ARHGAP28, LNX2, PCDHGB3, MFN1, AMER3, STK11, PKP1, UPB1, FAM161A, ANKRD30B, GABRA3, CATSPERT, MYO15A, SULT6B1, HERC2, UBTFL1, TAF15, ARIH2, OR51G1, SPTA1, NISCH, RBP3, MAP1S, KEAP1, UBASH3B, MYPN, SULF1, CNTNAP2, SSBP2, SMPD4, MYPOP, ANKEF1, PHF14, ZNF106, OR2T1, ZNF43

Column: cd-21-0291_supplementary_table_3_suppst3.xlsx-BrMET008-3-Ensembl_Gene_ID; cd-21-0291_supplementary_table_3_suppst3.xlsx-BrMET008-3-Gene_Name
Caption: Click here for additional data file
Genes (71): GCA, ANKEF1, MYO15A, MFN1, CTNNB1, GABRA3, KEAP1, CPED1, MYPN, FFAR4, CPA5, SSBP2, ZSCAN23, SULF1, OR5K4, CALD1, SULT6B1, SMPD4, PCDHGB3, CKAP5, UBTFL1, CASP1, MYPOP, CATSPERT, SPTA1, ZNF43, TRDN, COL5A1, OR51G1, FAM161A, UPB1, SAT2, MAP1S, BMP5, RBP3, HAVCR2, ZNF106, TAF15, NISCH, CPSF2, BMP4, ARIH2, PKP1, ADAMDEC1, AMER3, STK11, GAS2L1, ARHGAP28, B3GALT1, CEP290, TRAT1, ACTN3, GFAP, NPIPB5, ARSH, POGZ, CNTNAP2, OR2T1, HERC2, PHF14, PFN4, N4BP2L1, ANKRD30B, KRAS, MYH7, DYRK4, NOS3, KYNU, LNX2, EIF3L, UBASH3B

Column: cd-21-0291_supplementary_table_3_suppst3.xlsx-BrMET008-4-Ensembl_Gene_ID; cd-21-0291_supplementary_table_3_suppst3.xlsx-BrMET008-4-Gene_Name
Caption: Click here for additional data file
Genes (75): CPA5, WDR72, CALD1, CASP1, DYRK4, CNTNAP2, PKP1, MAP1S, CPSF2, TAF15, ARHGAP28, KRTAP15-1, OR2T1, STK11, ANKRD30B, PHF14, NPIPB5, OR5K4, CPED1, FFAR4, CTNNB1, FAM161A, BMP5, KEAP1, HERC2, UBTFL1, AASS, OR51G1, ARIH2, MYO15A, SLC12A4, ANKEF1, ADAMDEC1, KRAS, N4BP2L1, SPTA1, UPB1, GFAP, OR5M3, TRDN, ZSCAN23, UBASH3B, NALCN, MYH7, HAVCR2, MYPOP, ZNF43, PFN4, CEP290, COL5A1, TRAT1, SULF1, MFN1, SSBP2, CKAP5, CATSPERT, AMER3, ZNF106, GABRA3, SULT6B1, MYPN, PCDHGB3, NISCH, LNX2, ACTN3, BMP4, GCA, NOS3, SAT2, SMPD4, RBP3, KYNU, ARSH, POGZ, B3GALT1

Column: cd-21-0291_supplementary_table_3_suppst3.xlsx-BrMET009-1-Ensembl_Gene_ID; cd-21-0291_supplementary_table_3_suppst3.xlsx-BrMET009-1-Gene_Name
Caption: Click here for additional data file
Genes (72): INPP5A, SLC6A5, AKAP1, LHX5, NRXN1, GATA3, CACNA1A, OBSCN, ENPP2, CDH9, ARPP21, KIF3A, SSC5D, DMD, HCN1, TRIM66, GPR158, AKAP11, FARP1, BBS7, RBP3, SLC17A6, XIRP2, STX16, SLITRK1, NLRP4, CCN1, CEP192, GPR142, EPHX2, PPM1L, UGT3A2, CHST15, SLC22A16, AXIN2, ALG1, TCAF1, PKHD1L1, RUNDC3B, TAS2R30, SGIP1, SNTG2, ARHGEF10L, NRG1, CARD11, IL23R, SPTBN2, TMPRSS9, LRP2, LSS, OR2T33, FTMT, POLR3C, OR2AP1, PKLR, VWC2, TP53, FTCD, RHO, OR5K2, SCN8A, SLC25A2, TCF20, VPS35, OR5D16, KRTAP26-1, CFAP43, CYP11A1, CAD, SNAI2, OR52E2, TCAF2

Column: cd-21-0291_supplementary_table_3_suppst3.xlsx-BrMET009-2-Ensembl_Gene_ID; cd-21-0291_supplementary_table_3_suppst3.xlsx-BrMET009-2-Gene_Name
Caption: Click here for additional data file
Genes (73): SNTG2, CYP11A1, CFAP43, SLC25A2, OR2T33, HCN1, SCN8A, KRTAP26-1, OR52E2, VPS35, XIRP2, RUNDC3B, ALG1, PELP1, PPM1L, TCAF1, PKLR, FTCD, SLC17A6, ARHGEF10L, SGIP1, EPHX2, TCAF2, AKAP11, AXIN2, TMPRSS9, GATA3, BBS7, SNAI2, NRG1, CHST15, UGT3A2, TCF20, TAS2R30, CAD, TP53, CARD11, PKHD1L1, KIF3A, SLC6A5, FARP1, POLR3C, LRP2, OR2AP1, ARPP21, FTMT, GPR142, SLITRK1, SLC22A16, ENPP2, USP9Y, OR5K2, RHO, STX16, AKAP1, CCN1, LHX5, OR5D16, IL23R, DMD, LSS, SSC5D, RBP3, CEP192, TRIM66, SPTBN2, NLRP4, NRXN1, OBSCN, CDH9, INPP5A, GPR158, VWC2

Column: cd-21-0291_supplementary_table_3_suppst3.xlsx-BrMET009-3-Ensembl_Gene_ID; cd-21-0291_supplementary_table_3_suppst3.xlsx-BrMET009-3-Gene_Name
Caption: Click here for additional data file
Genes (70): TCF20, CARD11, CYP11A1, SLITRK1, TP53, EPHX2, ALG1, NUP153, VPS35, AKAP11, STX16, HCN1, XIRP2, SLC17A6, NRG1, RBP3, CAD, KRTAP26-1, GATA3, SSC5D, CEP192, LSS, OR2AP1, KIF3A, ADCY8, GPR158, RHO, BBS7, SNAI2, OR2T33, ZNF235, FARP1, VWC2, TRIM66, OR5D16, SLC22A16, SLC25A2, SCN8A, TCAF2, FTCD, SLC6A5, OR52E2, UGT3A2, IL23R, AKAP1, SPTBN2, AXIN2, UBE3C, INPP5A, RUNDC3B, TMPRSS9, GPR50, PELP1, CFAP43, PPM1L, NRXN1, OBSCN, GPR142, ENPP2, CHST15, NLRP4, ARHGEF10L, ARPP21, OR5K2, LRP2, LARGE2, CDH9, FTMT, SGIP1, TAS2R30

Column: cd-21-0291_supplementary_table_3_suppst3.xlsx-BrMET010-1-Ensembl_Gene_ID; cd-21-0291_supplementary_table_3_suppst3.xlsx-BrMET010-1-Gene_Name
Caption: Click here for additional data file
Genes (73): NAALADL2, SASH3, BRINP1, SCYL3, PLD5, LILRA1, DVL1, MTTP, PRMT2IP, ITGAX, DSP, PDZRN4, TCP11X1, NF1, OPTN, PNKP, F2RL2, SLITRK1, NPY5R, SPR, CREB3L2, DGKK, MYOD1, GLIS3, KEAP1, CTNNA2, TMEFF1, HDHD5, DNAH7, C1orf198, DCST1, OR4L1, PPFIA2, RYR3, CTCF, IFI16, ATP6V1B1, HPRT1, AMY2B, OCA2, CAPN6, SLFN5, CHD1L, IRAK1, MRGPRX1, NBAS, ITGAV, ARSH, SLCO6A1, GHR, IGSF3, TLR5, FNDC1, NOX4, DNAH5, LRRC38, VMP1, PPP3CA, MCTS1, RAB18, TCP11X2, POU3F4, SOX3, ARHGEF40, HCRTR2, KICS2, CTSC, CYP2R1, IL21R, SPATA31A5, H2AC11, ADORA3, SORCS2

Column: cd-21-0291_supplementary_table_3_suppst3.xlsx-BrMET010-2-Ensembl_Gene_ID; cd-21-0291_supplementary_table_3_suppst3.xlsx-BrMET010-2-Gene_Name
Caption: Click here for additional data file
Genes (71): ARSH, CYP2R1, SCYL3, NF1, NAALADL2, NBAS, AMY2B, MYOD1, CAPN6, PPFIA2, LILRA1, RYR3, KEAP1, GLIS3, TCP11X1, RAB18, IL21R, HPRT1, MRGPRX1, PNKP, C1orf198, NOX4, SOX3, SASH3, MTTP, KICS2, TMEFF1, POU3F4, TLR5, DNAH5, ATP6V1B1, PLD5, H2AC11, SPATA31A5, HDHD5, PDZRN4, OCA2, TCP11X2, DCST1, PRMT2IP, IGSF3, SLCO6A1, EPS8L2, DSP, HCRTR2, VMP1, PPP3CA, CREB3L2, SORCS2, CTCF, ITGAX, F2RL2, IRAK1, GHR, IFI16, CHD1L, CTSC, ITGAV, DVL1, CTNNA2, ADORA3, OR4L1, MCTS1, NPY5R, SLFN5, DNAH7, FNDC1, DGKK, SLITRK1, OPTN, FAM47C

Column: cd-21-0291_supplementary_table_3_suppst3.xlsx-BrMET010-3-Ensembl_Gene_ID; cd-21-0291_supplementary_table_3_suppst3.xlsx-BrMET010-3-Gene_Name
Caption: Click here for additional data file
Genes (73): SLITRK1, RAB18, ATP6V1B1, DCST1, MCTS1, HCRTR2, ITGAX, F2RL2, DGKK, DVL1, SOX3, IRAK1, CYP2R1, OR2M3, DNAH7, CHD1L, OCA2, PLD5, PPFIA2, DNAH5, NOX4, H2AC11, SCYL3, ARSH, KEAP1, LILRA1, PRMT2IP, TCP11X2, PDZRN4, OPTN, ELK1, NPY5R, IFI16, CREB3L2, SLFN5, SASH3, ADORA3, C1orf198, ATMIN, NF1, RYR3, CTSC, SORCS2, ITGAV, VMP1, PPP3CA, GLIS3, NAALADL2, FNDC1, AMY2B, TCP11X1, HDHD5, MYOD1, SPATA31A5, MRGPRX1, CTCF, IGSF3, CAPN6, OR4L1, NBAS, MTTP, KICS2, SLCO6A1, TENM2, ARHGEF40, GHR, HPRT1, IL21R, CTNNA2, DSP, PNKP, TMEFF1, POU3F4

Column: cd-21-0291_supplementary_table_3_suppst3.xlsx-BrMET018-1-Ensembl_Gene_ID; cd-21-0291_supplementary_table_3_suppst3.xlsx-BrMET018-1-Gene_Name
Caption: Click here for additional data file
Genes (35): HIRIP3, LAS1L, PIK3AP1, DMRTB1, RARS2, CNBD2, PRCC, ASIC3, SYNM, HFM1, TAOK2, SPEN, SBNO2, GON4L, AMER3, ZNF90, SPTA1, PIK3CA, GRM1, BTN3A3, OR6F1, DDB1, NAPEPLD, IL19, IGFN1, CDS1, ZNF654, ECPAS, ITPR2, HTT, XIRP2, KATNIP, ELANE, PHF21B, PCDHGA8

Column: cd-21-0291_supplementary_table_3_suppst3.xlsx-BrMET018-2-Ensembl_Gene_ID; cd-21-0291_supplementary_table_3_suppst3.xlsx-BrMET018-2-Gene_Name
Caption: Click here for additional data file
Genes (34): IL19, TAOK2, DDB1, PIK3CA, THEMIS2, XIRP2, ZNF654, HFM1, IGFN1, SYNM, ZNF90, ASIC3, OR6F1, RARS2, ELANE, HIRIP3, PIK3AP1, PHF21B, WNK3, GRM1, CNBD2, PRCC, AMER3, KATNIP, SPEN, SBNO2, SPTA1, PDE2A, HTT, ITPR2, LAS1L, BTN3A3, SLC4A3, PCDHGA8

Column: cd-21-0291_supplementary_table_3_suppst3.xlsx-BrMET018-3-Ensembl_Gene_ID; cd-21-0291_supplementary_table_3_suppst3.xlsx-BrMET018-3-Gene_Name
Caption: Click here for additional data file
Genes (62): ITPR2, CHTF18, OR6F1, GRM1, AHRR, XIRP2, PGC, C1orf174, AMER3, PIK3AP1, ZNF90, ATP6V0A1, VSIG8, GON4L, SPHKAP, PCDHGA8, PHF21B, ASIC3, SPTA1, CNBD2, MIXL1, SH2B2, PLEKHG2, SBNO2, KATNIP, HIRIP3, P2RY14, MRPS24, LRBA, TAOK2, NBR1, PRCC, TSC22D4, RFPL3, RRAS, OSBPL1A, ZNF654, ZNF800, DDB1, HTT, ATP6V0E2, DEK, IL19, EXPH5, SYNM, MLXIP, FZD7, ZNF138, ART1, BTN3A3, NMT1, CRCP, ATOSA, PSTPIP1, SPEN, ASXL2, ARMC3, TATDN2, SLC4A3, GPSM1, PIK3CA, ELANE

Column: cd-21-0291_supplementary_table_3_suppst3.xlsx-BrMET019-1-Ensembl_Gene_ID; cd-21-0291_supplementary_table_3_suppst3.xlsx-BrMET019-1-Gene_Name
Caption: Click here for additional data file
Genes (277): ADAM7, DAGLA, SIM1, BORA, OR5AS1, SLC35F3, MSRB3, MANSC1, F11R, CEP57L1, GPAM, ITIH5, MAML2, SCN2A, MYO16, OR6K3, RBP3, HTR5A, DRP2, SLC4A4, SCN3A, PIK3CA, ZNF98, C1orf198, GABRG1, POTEC, SLAIN2, MOCS3, STARD8, AHRR, F13B, CYP2F1, MAP3K19, ATP5MC3, ANXA11, DPP4, OR4N2, RIF1, IL36A, SMARCA5, SPAG17, HEPACAM, ZIC5, GPR21, KCNH2, OR10K1, LGSN, DNAI4, SPTB, MYCBP2, CSPG4, SCN5A, SERPINE3, PTH2R, FN1, GLP1R, DNAH8, MYT1L, SPATA31D4, ADAMTS6, SEL1L2, NRK, PCSK7, MORC1, TRIM9, VWA3B, HOXA13, MBOAT4, SRL, TFIP11, SPATA31D3, GATA6, NOC3L, ITGA4, FXYD4, REXO5, LHFPL1, IPO8, CGB3, OR2W3, QSOX1, SORL1, TECTA, ZSWIM3, VIPR2, SUFU, CTAGE9, MAGEC2, ALPK1, C4orf33, ERO1A, SIGLEC8, OR6C65, COL12A1, AXDND1, PAXBP1, TXNRD3, SSX2IP, GBP4, ADRA1D, ZNF560, GPR137C, PGK2, SLC6A16, ATOSB, TRPC3, MROH2B, TM9SF2, CALML5, PADI1, MTOR, IRX4, CHRNA6, CTSE, RIMBP3C, ERBB4, SIGLEC9, NBAS, HDAC9, UBE4B, IGFN1, ZFR, STC1, ARHGEF17, COA8, CRIPTO, CD84, FOXRED1, PGM1, PRLR, MYB, KCNH5, LRRC55, IL5RA, CFAP47, RHBDL3, IVD, CHD7, CFTR, CGB1, CAPN9, HECA, STAB2, LILRB2, FMNL1, SCN8A, TAF1A, MYBPC1, SLC8A3, TMEM72, ATG4D, TDRD3, PACRG, DSG3, ISM2, SFI1, KLK6, PIK3AP1, CD163, PTPRM, DMD, LTBP1, PXDNL, NFATC1, SYCP1, TRPC5, CACNA1E, OR11H6, FAM171B, OR10G8, TOP3B, FER1L6, SRRM4, MPHOSPH8, LRRC34, HTR1D, COPS7A, POU3F3, RIMBP3, ADAM19, SCN1A, ZNF682, LCT, KLK2, IFI44, ARFGEF3, BCL9L, TAAR9, XIRP2, AICDA, CACNA1C, FBN3, PLXND1, SHBG, DCC, PDGFRA, XDH, MAGI3, OR8K5, LIPI, RNASEH2A, PLCZ1, ST8SIA3, VCAN, OTOF, DUSP4, SERPINA12, OR4C46, LAMA1, KCNJ3, HKDC1, PCDH9, GDF10, PDE10A, DNAJC10, MRGPRF, LRRK2, SIAH3, GOT1L1, SVOPL, CTNNB1, CCDC6, CDK15, HJV, TPH2, LRRTM4, HRG, HJURP, BSG, SUPV3L1, PARD3B, ISLR2, MED13, REG3G, KRT4, NEXMIF, GPRC6A, SLC1A6, ATM, L3MBTL3, CLIP4, BPHL, ABCG4, NOS1, SIRPB1, PCDHA13, BPIFB2, ING4, SEMA5B, PTK2, GPR83, MIB1, MMP16, KIAA1671, ABCA13, FAM47C, DOP1B, PRKAG2, TUBA3C, DNAH9, LRFN5, ZNF804A, RABGEF1, RIMBP3B, SLC22A25, EP400, KIF18B, PRND, DCAF8L1, POTEI, GGT1, DYNC2H1, UROC1, COL6A5, SLC17A1, MBTPS1, UTP20

Column: cd-21-0291_supplementary_table_3_suppst3.xlsx-BrMET019-2-Ensembl_Gene_ID; cd-21-0291_supplementary_table_3_suppst3.xlsx-BrMET019-2-Gene_Name
Caption: Click here for additional data file
Genes (279): ST8SIA3, PTPRM, FBN3, KRT4, VCAN, TPH2, POTEI, GPR137C, MYO16, RNASEH2A, DMD, PLCZ1, SEL1L2, ATM, GLP1R, ATG4D, PADI1, ANXA11, SERPINA12, SLAIN2, PCSK7, COA8, SCN8A, LTBP1, GOT1L1, BSG, UBE4B, TMEM72, STARD8, IRX4, PLXND1, MORC1, OR4C46, IVD, PARD3B, LIPI, ERBB4, BPHL, HKDC1, IL36A, PXDNL, AHRR, BORA, CSPG4, PCDH9, TRPC3, NRAP, CLIP4, TAF1A, DRP2, PDGFRA, GATA6, HOXA13, FAM171B, CYP2F1, LCT, ZNF804A, HRG, ZSWIM3, MOCS3, FOXRED1, TXNRD3, BCL9L, DNAI4, CACNA1C, SIRPB1, MMP16, GABRG1, TRPC5, HJURP, DNAH8, ADAMTS6, SCN1A, LRRC55, KIF18B, CTSE, MRGPRF, XDH, ALPK1, LAMA1, FMNL1, MSRB3, NBAS, IPO8, STC1, SLC1A6, ITIH5, OR10K1, CRIPTO, OR6C65, NOC3L, PGM1, SHBG, SPATA31D4, DPP4, BPIFB2, KIAA1671, NRK, ZNF560, GDF10, HEPACAM, LILRB2, GPR21, LRRK2, DCC, HTR1D, POU3F3, SLC8A3, COL6A5, MED13, C1orf198, MAGEC2, IGFN1, PGK2, KLK2, QSOX1, REXO5, RIMBP3, LHFPL1, OR10G8, SCN3A, MYT1L, UROC1, PACRG, SLC35F3, ZNF682, MANSC1, TRIM9, PTK2, DYNC2H1, ISLR2, PIK3AP1, ARFGEF3, KCNH2, ATOSB, TOP3B, SORL1, OR10C1, PRKAG2, MAP3K19, ADAM19, SPTB, GPR83, ADAM7, PIK3CA, C4orf33, OR8K5, RBP3, SVOPL, KCNH5, SIM1, CTAGE9, SPAG17, ABCA13, RIMBP3B, CEP57L1, CAPN9, TM9SF2, SFI1, DAGLA, MYB, PAXBP1, NFATC1, LGSN, TUBA3C, GPRC6A, FXYD4, HECA, CCDC6, L3MBTL3, VIPR2, SRRM4, ADRA1D, HJV, SERPINE3, MBOAT4, SEMA5B, F13B, RHBDL3, OR11H6, AICDA, PRND, CD84, SRL, POTEC, GPAM, MTOR, LRRTM4, PLCB2, HTR5A, DCAF8L1, TECTA, SLC4A4, SIAH3, CGB1, CD163, RABGEF1, OR5AS1, DUSP4, SCN2A, ING4, SIGLEC8, COL12A1, EP400, IFI44, PDE10A, SUPV3L1, DNAH9, NOS1, SYCP1, NEXMIF, IL5RA, REG3G, SLC6A16, ZIC5, MYBPC1, F11R, SMARCA5, VWA3B, OR4N2, DSG3, PCDHA13, ARHGEF17, CHD7, CFTR, GGT1, SUFU, COPS7A, ERO1A, CACNA1E, XIRP2, MPHOSPH8, DOP1B, UACA, ZNF98, SLC22A25, ABCG4, SPATA31D3, OR2W3, OTOF, PRLR, TAAR9, SSX2IP, TDRD3, MBTPS1, STAB2, FN1, CHRNA6, GBP4, LRRC34, ATP5MC3, RIMBP3C, ZFR, LRFN5, KLK6, FER1L6, DNAJC10, CDK15, UTP20, HDAC9, SCN5A, CTNNB1, MYCBP2, MAGI3, KCNJ3, MROH2B, MMP26, MAML2, CGB3, CALML5, PTH2R, OR6K3, ISM2, RIF1, AXDND1, TFIP11, ITGA4, SIGLEC9, CFAP47

Column: cd-21-0291_supplementary_table_3_suppst3.xlsx-BrMET019-3-Ensembl_Gene_ID; cd-21-0291_supplementary_table_3_suppst3.xlsx-BrMET019-3-Gene_Name
Caption: Click here for additional data file
Genes (276): SPTB, XDH, PIK3CA, GATA6, VCAN, ADAM19, IPO8, CEP57L1, ING4, MYT1L, CACNA1E, HTR1D, ISM2, SSX2IP, SYCP1, DNAH9, LRRC55, GPAM, SIGLEC8, ERO1A, GLP1R, OR6C65, SVOPL, ZNF98, DCAF8L1, PIK3AP1, FMNL1, RABGEF1, PXDNL, HRG, HTR5A, FAM47C, VIPR2, FBN3, TOP3B, LRRC34, DUSP4, ZIC5, CD163, CD84, OR6K3, CLIP4, PCDHA13, GPRC6A, ISLR2, C4orf33, PARD3B, OR5AS1, IL36A, MTOR, PTK2, NBAS, ATM, ZNF560, ATOSB, PLXND1, POU3F3, ABCG4, KLK2, LHFPL1, CHRNA6, MED13, MIB1, RIMBP3B, OR10G8, DAGLA, KIAA1671, MYBPC1, L3MBTL3, HDAC9, BSG, GABRG1, BORA, TAF1A, IL5RA, HECA, CACNA1C, SORL1, EP400, TUBA3C, MYCBP2, CTSE, MOCS3, PGK2, LTBP1, HEPACAM, MYB, DYNC2H1, GDF10, PADI1, SIRPB1, REXO5, MBTPS1, BCL9L, SPAG17, GPR137C, DPP8, CHD7, SIGLEC9, SMARCA5, MANSC1, POTEI, HJURP, CALML5, PCDH9, OR8K5, TMEM72, ATP5MC3, NOC3L, MROH2B, ADAMTS6, COL6A5, ALPK1, ATG4D, TRPC5, PTH2R, PAXBP1, SLC6A16, STC1, RHBDL3, SCN8A, LAMA1, CTAGE9, OR4C46, LGSN, DNAI4, SCN2A, SCN3A, TFIP11, KLK6, GGT1, OR4N2, FN1, VWA3B, ZFR, ST8SIA3, CSPG4, ZSWIM3, SPATA31D4, ADRA1D, PTPRM, SLC8A3, F13B, TECTA, MYO16, OR11H6, OTOF, UTP20, F11R, GBP4, MSRB3, MAML2, PRKAG2, MRGPRF, MPHOSPH8, ABCA13, IGFN1, ERBB4, LIPI, HJV, IFI44, LCT, MORC1, IVD, TRIM9, SHBG, LRRK2, PDE10A, GPR83, DCC, TPH2, DSG3, ANXA11, FAM171B, PDGFRA, FOXRED1, CDK15, DNAJC10, CAPN9, ZNF804A, DOP1B, PRLR, KCNJ3, KCNH5, OR10K1, MAGEC2, SUPV3L1, ARFGEF3, CGB1, HOXA13, TAAR9, LILRB2, MMP16, IRX4, GPR21, SFI1, RIF1, SEMA5B, BPHL, PCSK7, HKDC1, GOT1L1, PGM1, SUFU, UROC1, TM9SF2, SPATA31D3, CFAP47, NEXMIF, LRRTM4, LRFN5, MBOAT4, BPIFB2, COPS7A, ZNF347, C1orf198, ARHGEF17, SRL, UBE4B, SEL1L2, STAB2, SCN5A, DMD, SLC22A25, SERPINA12, POTEC, CFTR, RIMBP3, SLC35F3, PRND, QSOX1, SLC1A6, KIF18B, CCDC6, PLCZ1, SCN1A, DPP4, XIRP2, SIAH3, KRT4, RBP3, CYP2F1, SIM1, ITGA4, TDRD3, CRIPTO, DNAH8, SERPINE3, CTNNB1, RNASEH2A, OR2W3, AICDA, DRP2, TXNRD3, FER1L6, COA8, TRPC3, NFATC1, OR6Q1, AXDND1, MAGI3, ITIH5, FXYD4, AHRR, ZNF682, SRRM4, PACRG, SLAIN2, RIMBP3C, COL12A1, KCNH2, PARP4, SLC4A4, STARD8, ADAM7, MAP3K19

Column: cd-21-0291_supplementary_table_3_suppst3.xlsx-BrMET023-1-Ensembl_Gene_ID
Caption: Click here for additional data file
Genes (102): GARS1, GRID1, TBX20, TP53, ZNF782, OR52A5, ZIM3, ALB, RNF133, POM121, ZNF479, RGR, PCCA, E2F7, OR5I1, PNLDC1, GLYR1, NEXMIF, CSF3, LAMA3, IBSP, ZNF248, ELMO1, JAM3, BNIPL, TRIM7, DPPA4, RLN3, SIGLEC1, MTMR4, UGT2B7, CHL1, HCN4, RASGRP2, TSPEAR, OR7D2, SSUH2, FREM2, COL25A1, OTP, TGM4, USP36, WDR6, RPS27A, TUBB3, HLA-DPB1, HSF2, AGTPBP1, KCNK12, RAB3GAP2, FHOD3, PTPN18, CSMD2, SMC4, CA10, NPRL2, SETD1A, EGF, IRAK1BP1, PFDN2, PDE3A, KLHL20, IL17RC, ERLEC1, OPN1SW, EP400, GRID2, TRIM49D1, ARFGAP1, UBL5, ZKSCAN5, MBOAT1, PCDHGA6, CD244, EIF2AK4, TTN, OSBP, QTRT2, SEC14L1, ARHGAP36, CSHL1, PIGU, DST, RANBP10, PLCL1, ARHGAP22, CCDC90B, ATIC, GOT1L1, SH2D4A, ZC3HAV1, ANKRD36C, ZSWIM8, PPM1L, GALR1, PCNX1, CLDN10, BGLAP, NRCAM, KIF20A, GSPT2, EFR3A

Column: cd-21-0291_supplementary_table_3_suppst3.xlsx-BrMET023-1-Gene_Name
Caption: Click here for additional data file
Genes (101): DPPA4, QTRT2, PTPN18, GOT1L1, MBOAT1, ARHGAP22, OPN1SW, PIGU, LAMA3, RPS27A, TRIM49D1, ZSWIM8, COL25A1, IBSP, ATIC, CSF3, CHL1, KLHL20, ALB, FREM2, ERLEC1, PDE3A, NEXMIF, EP400, SIGLEC1, IRAK1BP1, FHOD3, EFR3A, ZNF479, OR5I1, TTN, EGF, ARHGAP36, IL17RC, DST, SMC4, WDR6, CA10, CLDN10, GALR1, HLA-DPB1, CD244, RLN3, TGM4, BNIPL, ANKRD36C, SSUH2, KCNK12, RGR, HCN4, GLYR1, KIF20A, JAM3, HSF2, RANBP10, PLCL1, TRIM7, TP53, SH2D4A, E2F7, ARFGAP1, OR52A5, USP36, OSBP, NRCAM, PCNX1, ZNF782, TBX20, PPM1L, SETD1A, MTMR4, ZKSCAN5, CSHL1, RNF133, RAB3GAP2, ELMO1, GRID2, SEC14L1, EIF2AK4, NPRL2, CCDC90B, RASGRP2, CSMD2, POM121, ZC3HAV1, PNLDC1, ZNF248, TUBB3, UBL5, UGT2B7, BGLAP, PCCA, OR7D2, GSPT2, GRID1, PFDN2, OTP, ZIM3, AGTPBP1, TSPEAR, PCDHGA6

Column: cd-21-0291_supplementary_table_3_suppst3.xlsx-BrMET023-2-Ensembl_Gene_ID
Caption: Click here for additional data file
Genes (104): KLHL20, HS3ST6, PCCA, ZNF248, GLYR1, TUBB3, PLCL1, GALR1, PPM1L, RNF133, ANKRD10, OR5I1, ERLEC1, IBSP, UBL5, COL25A1, ATIC, ZC3HAV1, SSUH2, CSMD2, ANKRD36C, RASGRP2, FUOM, PCNX1, NPRL2, ZKSCAN5, EP400, FHOD3, ARFGAP1, MTMR4, KIF20A, RGR, TRIM7, GRID1, USP6NL, RAB3GAP2, ARHGAP36, GOT1L1, CSHL1, RLN3, EGF, TRIM49D1, ZIM3, SIGLEC1, PIGU, PNLDC1, ALB, TGM4, DOCK10, HLA-DPB1, GSPT2, ZSWIM8, IL17RC, ARHGAP22, GPR6, TSPEAR, SEC14L1, SMC4, ESRRG, EIF2AK4, WDR6, PDE3A, E2F7, CA10, USP36, RPS27A, TBX20, BGLAP, GRID2, SETD1A, ELMO1, CD244, NEXMIF, KCNK12, DPPA4, OSBP, POM121, PFDN2, ZNF479, CSF3, DST, H3C8, TTN, TP53, GLIPR1L1, OR7D2, HCN4, AGTPBP1, QTRT2, GARS1, UGT2B7, LAMA3, EFR3A, PTPN18, RANBP10, PCDHGA6, OPN1SW, MBOAT1, IRAK1BP1, LCN1, ZNF782, NRCAM, OR52A5, BNIPL

Column: cd-21-0291_supplementary_table_3_suppst3.xlsx-BrMET023-2-Gene_Name
Caption: Click here for additional data file
Genes (103): CA10, SETD1A, CSF3, SEC14L1, OR52A5, POM121, GRID2, MTMR4, ANKRD36C, AGTPBP1, ARFGAP1, PCDHGA6, GPR6, TTN, H3C8, RASGRP2, PPM1L, KCNK12, ARHGAP36, SIGLEC1, OSBP, RANBP10, NPRL2, CSMD2, BNIPL, GSPT2, IBSP, IL17RC, ESRRG, FUOM, PIGU, UBL5, CSHL1, RNF133, ZNF248, WDR6, GRID1, EP400, TSPEAR, MBOAT1, CD244, TP53, EGF, GALR1, PLCL1, OR5I1, TUBB3, EIF2AK4, KLHL20, FHOD3, DOCK10, ERLEC1, KIF20A, HLA-DPB1, ANKRD10, PNLDC1, HCN4, UGT2B7, IRAK1BP1, DPPA4, RAB3GAP2, RGR, PCNX1, ZC3HAV1, NRCAM, QTRT2, TGM4, GLIPR1L1, GLYR1, RLN3, USP36, ZIM3, E2F7, ZNF782, DST, NEXMIF, ALB, ZSWIM8, ZKSCAN5, ARHGAP22, ELMO1, SMC4, LAMA3, PFDN2, LCN1, HS3ST6, OPN1SW, PCCA, USP6NL, OR7D2, PTPN18, PDE3A, ATIC, EFR3A, TRIM7, RPS27A, GOT1L1, TBX20, TRIM49D1, SSUH2, COL25A1, BGLAP, ZNF479

Column: cd-21-0291_supplementary_table_3_suppst3.xlsx-BrMET023-3-Ensembl_Gene_ID
Caption: Click here for additional data file
Genes (101): CA10, THADA, CSHL1, SEC14L1, ANKRD36C, BGLAP, TRIM49D1, DST, PPM1L, PDE3A, UBR5, ERLEC1, IL17RC, PLCL1, ARFGAP1, EGF, SIGLEC1, OR5I1, TBX20, POM121, CD244, DOCK10, GRID2, UBL5, RAB3GAP2, GLYR1, TP53, KIF20A, EP400, GALR1, OR7D2, ALB, NEXMIF, MBOAT1, FHOD3, OR52A5, RGR, PTPN14, SSUH2, CSF3, BNIPL, USP36, PTPN18, RLN3, PCNX1, LCN1, IBSP, UGT2B7, EMSY, GOT1L1, OSBP, ZSWIM8, ARHGAP36, GARS1, DPPA4, ARHGAP22, TUBB3, ELMO1, IRAK1BP1, OPN1SW, GRID1, ZNF479, KCNK12, NPRL2, KLHL20, COL25A1, ESRRG, ABCA5, ENGASE, RASGRP2, PRDM15, TGM4, PCCA, PNLDC1, CSMD2, ZIM3, ZC3HAV1, EFR3A, RNF133, WDR6, TTN, RPS27A, SETD1A, ATIC, TRIM7, PFDN2, PCDHGA6, EIF2AK4, QTRT2, PIK3AP1, ZNF782, TSPEAR, AGTPBP1, GSPT2, HCN4, TTC8, SMC4, E2F7, LAMA3, NRCAM, RANBP10

Column: cd-21-0291_supplementary_table_3_suppst3.xlsx-BrMET023-3-Gene_Name
Caption: Click here for additional data file
Genes (100): ABCA5, RAB3GAP2, SSUH2, TTC8, NRCAM, UBL5, ALB, DST, ATIC, SEC14L1, PCDHGA6, MBOAT1, HCN4, PNLDC1, PPM1L, ZC3HAV1, TUBB3, AGTPBP1, KCNK12, RNF133, RGR, TRIM7, OSBP, ZNF479, EMSY, BGLAP, GRID2, PRDM15, SIGLEC1, RPS27A, OR52A5, NPRL2, CSHL1, SMC4, ZIM3, RASGRP2, COL25A1, EIF2AK4, PTPN18, IL17RC, THADA, PLCL1, GALR1, ELMO1, TRIM49D1, BNIPL, UBR5, OR7D2, CSF3, ANKRD36C, GLYR1, TGM4, QTRT2, PDE3A, PTPN14, KLHL20, IBSP, ZNF782, PCCA, ERLEC1, E2F7, RLN3, CD244, UGT2B7, TTN, GRID1, OR5I1, LAMA3, DOCK10, EP400, ZSWIM8, ARFGAP1, ENGASE, ESRRG, PCNX1, RANBP10, POM121, TSPEAR, KIF20A, OPN1SW, PIK3AP1, DPPA4, CA10, USP36, ARHGAP22, EGF, ARHGAP36, SETD1A, PFDN2, IRAK1BP1, LCN1, EFR3A, TBX20, GSPT2, GOT1L1, FHOD3, WDR6, NEXMIF, CSMD2, TP53

Column: cd-21-0291_supplementary_table_3_suppst3.xlsx-BrMET024-1-Ensembl_Gene_ID
Caption: Click here for additional data file
Genes (234): SLC60A2, SNX18, SLC39A11, EPPK1, ABTB2, CLHC1, CITED4, DYNC1H1, SLC2A3, SLFNL1, EFHC2, KANK4, SPOUT1, TMEM156, PCIF1, FBXW11, MS4A6E, SLC27A6, PITRM1, METTL27, VPS35L, NPC1L1, HMCN1, RCOR1, GPR6, FRMPD2, SLC35A5, RNFT1, SCHIP1, RIPK2, SLC25A20, GHRHR, MALT1, MST1R, PHACTR2, UGGT1, FANCD2, TECRL, SLC45A3, SLIT3, DCST2, SERPINA9, ANKIB1, MXRA7, RIMBP3, RFX7, GMPS, FCGBP, HERC3, OR5A1, ARAP3, NUP214, TIMD4, TINAGL1, NXF2B, CCDC40, DXO, DDX25, TEKT4, CDHR2, H2AC20, CCNB3, MYBPC1, SPAG9, FBN1, SPRYD3, OR52B6, IL17RC, HCN1, OR52E8, SGCZ, SYT9, CA8, MAPK6, ADRB1, HERPUD2, CPXM2, CR1, ITGAM, ABCA10, RNF31, LY86, WDR36, ERAL1, NCAN, POGZ, ITGB1, PHKB, BRI3, LBP, TLL1, SLC10A5, U2AF1L4, NXF2, KIAA1328, MMP24, RNF10, OR2M2, COX8A, EDEM3, SI, STAM, RBFOX1, HIPK2, ALDH1L1, ARPC4, TRAPPC8, PLA2G12A, CLTC, NBEAL2, MAD1L1, ANKHD1, LRCH3, EXOC4, CATSPERE, CD1E, MROH1, SENP7, ZNF676, TJP3, PPP1R10, FXR1, CASKIN2, ACOT1, CAMK1D, ILF2, LRRC23, C12orf43, DRC5, SMG8, WDR54, WDR72, C1QL1, ZFP3, IKZF3, AMMECR1L, CCM2L, PRICKLE4, UBE4B, PLXNA1, TMUB2, ARID1B, IFT80, LRRTM1, BTN3A2, DST, FBXO24, ITIH1, HSD17B3, SLC8A3, MRTFB, TRAPPC14, MSMP, TMEM263, HIC2, KCNQ2, ARPC1A, GRIK1, MED12L, OR4N5, TSPAN6, PNO1, MYO1E, NSUN3, PCBP3, CCAR1, NOP58, IPO13, PLCE1, TGFBI, ZP2, NID2, MIA3, DCAF1, NOS1AP, GATA3, ADGRF1, PLCB4, TOMM20, ABCB11, HOXB13, CBL, SPTBN4, ITGAV, RRP8, LSS, APBB1, CD300LF, DMRT2, AHCTF1, TTC27, CNPY4, SERPINA3, RTN4R, CDYL2, ZFR, ZFP37, GIT2, KIR2DL3, TAAR2, CHRNB2, ABCB8, BBS4, ARFGEF1, CCIN, GANAB, PUDP, WASHC2A, MICALL1, PYCR3, ARHGAP19, RAG2, SNX20, OR10T2, MYLK, RNF213, SLITRK5, CDH23, LAS1L, E2F3, TMEM184B, NTRK3, ZZEF1, CDC7, CHEK2, TPRA1, NGDN, ATAD3A, ELAPOR1, ALPI, CNGB3, ZNF713, KRTCAP2, DPYSL4

Column: cd-21-0291_supplementary_table_3_suppst3.xlsx-BrMET024-1-Gene_Name
Caption: Click here for additional data file
Genes (235): TMEM184B, ITGB1, PYCR3, CCNB3, ABCA10, WASHC2A, GIT2, FANCD2, TMEM156, CATSPERE, RNF213, SERPINA9, CPXM2, FXR1, ARAP3, HERC3, CCAR1, SPAG9, FBXO24, NPC1L1, IFT80, DYNC1H1, CITED4, TRAPPC8, TMEM263, EDEM3, CLTC, MYLK, ITGAM, EPPK1, IKZF3, SLC39A11, SNX20, MROH1, CDHR2, POGZ, MIA3, ZNF713, APBB1, CA8, RAG2, BTN3A2, PCBP3, SPTBN4, SENP7, ITIH1, ZFP37, OR52E8, NBEAL2, CD1E, RRP8, ALDH1L1, TSPAN6, RCOR1, OR4N5, TAAR2, VPS35L, ARFGEF1, DCST2, ADRB1, GPR6, CBL, SGCZ, UGGT1, KCNQ2, HOXB13, HSD17B3, RTN4R, CCDC40, EFHC2, METTL27, WDR36, SI, NOP58, SLC27A6, PPP1R10, MALT1, CR1, ACOT1, AHCTF1, ARHGAP19, SPOUT1, SCHIP1, ZNF676, CDC7, KRTCAP2, NSUN3, RFX7, MMP24, LSS, OR52B6, HIC2, ARPC4, LAS1L, DDX25, MYBPC1, MRTFB, LRRTM1, TRAPPC14, OR5A1, TEKT4, NTRK3, MYO1E, UBE4B, PHKB, SLC10A5, WDR72, E2F3, CAMK1D, HMCN1, TMUB2, ABCB8, MAPK6, SLC60A2, SLIT3, COX8A, PNO1, MED12L, NGDN, TLL1, C1QL1, ALPI, RIMBP3, BRI3, KANK4, FRMPD2, ZP2, TINAGL1, DCAF1, SNX18, HCN1, NXF2, NCAN, SLC8A3, PLXNA1, ZZEF1, U2AF1L4, DPYSL4, SLC25A20, ATAD3A, TGFBI, ANKIB1, GHRHR, AMMECR1L, SMG8, GMPS, GANAB, NUP214, WDR54, MICALL1, OR10T2, RNF10, LRCH3, DXO, CNGB3, CNPY4, ABTB2, MS4A6E, BBS4, FCGBP, CCM2L, PRICKLE4, ABCB11, LBP, RNF31, NXF2B, GATA3, ADGRF1, MXRA7, FBXW11, STAM, ANKHD1, H3C2, SLC35A5, RNFT1, CASKIN2, TOMM20, MST1R, NOS1AP, RBFOX1, LRRC23, RIPK2, PITRM1, PUDP, OR2M2, TECRL, CHEK2, ARPC1A, CD300LF, TIMD4, TPRA1, PLCB4, PCIF1, GRIK1, CLHC1, ZFP3, ILF2, NID2, HIPK2, TJP3, PLA2G12A, SLFNL1, EXOC4, ELAPOR1, DST, DMRT2, SERPINA3, KIR2DL3, PLCE1, PHACTR2, CHRNB2, HERPUD2, MAD1L1, KIAA1328, ITGAV, SLC2A3, ERAL1, CDH23, ZFR, CCIN, IL17RC, DRC5, IPO13, H2AC20, SLC45A3, TTC27, ARID1B, SLITRK5, LY86, MSMP, CDYL2, SPRYD3, C12orf43, SYT9, FBN1

Column: cd-21-0291_supplementary_table_3_suppst3.xlsx-BrMET024-2-Ensembl_Gene_ID
Caption: Click here for additional data file
Genes (238): FAM153A, HMCN1, KIR2DL3, NXF2, RNFT1, MAD1L1, GMPS, ZP2, PRICKLE4, ALDH1L1, SLC9D1, BBS4, CCIN, SLC25A20, CNPY4, IFT80, UQCR10, WDR54, OR2M2, SI, LRCH3, WASHC2A, NSUN2, UGGT1, CHRNB2, PITRM1, ZNF713, ZNF547, EFHC2, TLL1, ARID1B, SERPINA3, SLC2A3, TECRL, ITGAM, RCOR1, HRNR, DCST2, NXF2B, WDFY2, CHEK2, HERC3, GIT2, L3MBTL2, UBE4B, CD1E, RNF31, LY86, ATRN, KIAA1328, ARHGAP19, PHKB, LRRC2, ADGRF1, SEMA4B, SPAG9, ITIH1, LTN1, ATAD3A, LAS1L, FRMPD2, IPO13, CAMK1D, HCN1, SOX1, KCNQ2, CASKIN2, SOX30, SYT9, GPR6, STRADB, FOXD4, FAH, MICALL1, TRAPPC14, CD300LF, CNGB3, MAPK6, DPYSL4, MIA3, LRRTM1, ANKRD22, TEKT4, DYNC1H1, MST1R, CLTC, NPC1L1, ZFP37, MXRA7, RNF10, HOXB1, PYCR3, TGFBI, CDH23, FNDC10, MSMP, HIC2, CCNB3, C1QL1, OR5A1, SLC8A3, CR1, EDEM3, TIMD4, LAMA5, SMG8, CCM2L, RYR2, NOS1AP, WDR72, CLEC6A, SLC10A5, ERAL1, TPRA1, MMP24, ITGB1, ZFR, PLCB4, TINAGL1, H2AC20, OLFML2B, DCAF1, AGBL2, ZNF175, PCIF1, IKZF3, NBEAL2, RIC1, HIPK2, SLC45A3, RNF213, SLC60A2, CA8, PTPRG, ARPC4, VPS35L, SGCZ, RFX7, IL17RC, SNX20, SLITRK5, COX8A, SSX2IP, SLIT3, TJP3, MALT1, CDHR2, ADRB1, CPXM2, AHCTF1, PNO1, MRTFB, TAAR2, PLCE1, FBXW11, DXO, NGDN, OR52B6, NTRK3, RAG2, FBXO24, HNRNPLL, BTN3A2, TSPAN6, MYLK, ARPC1A, TRAPPC8, ABCA10, LSS, FANCD2, HOXB13, POGZ, NSUN3, PLA2G12A, SERPINA9, KRTCAP2, ZZEF1, NUP214, APBB1, TMEM156, CLHC1, NID2, ALPI, HAVCR1, NCAN, CDC7, GATA3, SLC27A6, ADGRV1, METTL27, SLC39A11, ABCB11, RRP8, C12orf43, ELAPOR1, E2F3, SPTBN4, HERPUD2, ABCB8, SENP7, MED12L, EXOC4, SPOUT1, ENPEP, SLFNL1, BRI3, CATSPERE, PAN2, RBFOX1, GANAB, TMEM263, LRRC23, PPP1R10, DOCK3, GHRHR, MYBPC1, LBP, FXR1, ARFGEF1, AMMECR1L, RAP1GAP2, FBN1, TOMM20, U2AF1L4, RIMBP3, CCAR1, CDYL2, DHX29, MYO1E, PHACTR2, DDX25, SNX18, TTC27, GATA6, OR10T2, TMUB2, ARAP3, PUDP

Column: cd-21-0291_supplementary_table_3_suppst3.xlsx-BrMET024-2-Gene_Name
Caption: Click here for additional data file
Genes (239): NBEAL2, FXR1, C1QL1, TECRL, PTPRG, PCIF1, NUP214, IFT80, TSPAN6, SPTBN4, PNO1, APBB1, MAPK6, GPR6, ZNF547, WDR72, TTC27, STRADB, HIPK2, ZFR, RAG2, SLIT3, LSS, DXO, MED12L, FRMPD2, TMUB2, ZNF713, TJP3, HERPUD2, ARPC1A, ALPI, CNGB3, MYO1E, ZNF175, WASHC2A, RIMBP3, COX8A, ADRB1, DYNC1H1, NCAN, ENPEP, HOXB13, AMMECR1L, C12orf43, CCM2L, LRRTM1, ARHGAP19, SLITRK5, FBXW11, WDR54, LAS1L, L3MBTL2, OR5A1, SLC45A3, PITRM1, SNX18, CA8, CPXM2, NID2, NXF2, LRRC23, ANKRD22, UBE4B, FNDC10, CLHC1, CLTC, SNX20, FBN1, ABCB11, UQCR10, TMEM156, SLC2A3, LRCH3, IPO13, SMG8, RNFT1, MYLK, SLFNL1, CDHR2, PHACTR2, CR1, SEMA4B, DOCK3, PRICKLE4, HMCN1, METTL27, ADGRF1, SOX30, HIC2, LY86, H2AC20, EFHC2, RAP1GAP2, WDFY2, LRRC2, RRP8, SSX2IP, TAAR2, EDEM3, VPS35L, FAH, RNF213, SYT9, RNF31, SPAG9, TPRA1, PPP1R10, SENP7, ELAPOR1, SERPINA9, SLC8A3, POGZ, IKZF3, LBP, CHEK2, EXOC4, NGDN, RNF10, TOMM20, GANAB, DPYSL4, DHX29, CASKIN2, NOS1AP, UGGT1, DCST2, KIR2DL3, SLC27A6, KRTCAP2, MICALL1, MMP24, PLCE1, PLCB4, ARPC4, MAD1L1, SLC10A5, HNRNPLL, CD1E, ARFGEF1, ABCB8, LAMA5, RYR2, SERPINA3, PHKB, PAN2, E2F3, H3C2, CAMK1D, TRAPPC8, AGBL2, GIT2, ITGB1, HRNR, TGFBI, RFX7, ALDH1L1, NTRK3, MST1R, ITIH1, FAM153A, ZFP37, PUDP, CHRNB2, OR2M2, CDYL2, MRTFB, ZZEF1, DDX25, TEKT4, TMEM263, MIA3, SLC25A20, GHRHR, ITGAM, ZP2, CDH23, CCNB3, SOX1, HOXB1, GMPS, IL17RC, TIMD4, CDC7, TRAPPC14, CCIN, SLC9D1, TINAGL1, PLA2G12A, FBXO24, ABCA10, ERAL1, DCAF1, GATA6, CCAR1, SPOUT1, SI, U2AF1L4, SGCZ, NSUN3, SLC60A2, HERC3, CNPY4, MYBPC1, OLFML2B, ARID1B, HAVCR1, ADGRV1, FOXD4, LTN1, CLEC6A, TLL1, CD300LF, NSUN2, AHCTF1, RIC1, SLC39A11, OR10T2, OR52B6, KCNQ2, RBFOX1, GATA3, KIAA1328, BRI3, RCOR1, ARAP3, MXRA7, MALT1, NXF2B, MSMP, ATAD3A, HCN1, PYCR3, CATSPERE, NPC1L1, FANCD2, BTN3A2, BBS4, ATRN
